Paper: PMC4399027
Gene lists read by software from the paper's tables and supplementary files (Rummagene). Names were converted to human gene symbols, whatever the organism studied; row order is not kept.

Column: cas0106-0127.nxml--Rearrangement_partners
Caption: several partner genes, which have been collectively designated the PTC genes, have been described (Table**1**)  Oncogenic rearrangements in childhood thyroid cancers related to the Chernobyl accidentCCDC6 (also H4)PRKAR1ANCOA4 (also Ele1)GOLGA5 (also RFG5)TRIM24TRIM33 (also RFG7)KTN1RFG9 (also MBD1)AKAP9AGKTPRETV6PAX8CREB3L2
Genes (9): AKAP9, KTN1, AGK, TRIM24, PAX8, TPR, PRKAR1A, CREB3L2, ETV6
